Source: Rummagene, which extracts columns of genes from supplementary tables. Genes are given as human symbols even where the study used another organism, and not in the table's order.

Genes (453): RIC8B, REV3L, SACK1E, NR5A1, WBP1L, DVL1, NINJ1, TEAD2, KLKB1, CBARP, ADGRV1, LIMK2, LTB4R2, C2CD4C, MMP19, ATP5F1D, SPACA4, TPGS1, PLCH1, NCEH1, ZNF704, NME3, CSRNP3, SLC25A1, RNF34, CCPG1, BRI3BP, GREM1, MSRB1, PTPDC1, DRG1, GJC2, DDX5, CCNL2, FBXO34, RNF151, UBE2J2, LIN52, ZNF341, NPW, ZBTB17, SIMC1, RNF138, PLEKHG2, PPP6R2, LNX1, ALG2, KIAA1191, FGF22, OSGEPL1, ZNF410, CYP17A1, KRT5, TSC22D2, NSG2, PPP1R12A, POLRMT, FAM161B, ATAD3A, TMEM278, NMRK1, ZNF70, MXRA8, PRSS57, SMIM15, NUBP2, IRAK3, TGFB1, GRWD1, AQP9, ZC3H10, DOK6, EPS8, NT5DC4, LPIN2, JPT2, S1PR2, TASP1, CKAP2, USP14, EFNA2, SOX5, CA11, OSTF1, MAPKAP1, ICAM3, MAPK12, NAA60, NOL6, PREP, TGM1, CD37, CCDC8, IBA57, SAFB, GNG8, PATZ1, KDM4C, GPR137B, PTGIR, MACROD2, NTN5, LRRC8E, MRPS34, ESS2, EME2, C1orf35, ALDH6A1, USP3, PRKD1, SUCNR1, DNAJC14, RPL18, CNTN5, DHRS1, FGD3, MBIP, CLUL1, PHF14, SPIRE1, ZNF174, ADCY4, ZNF75A, ZNF598, C4orf33, RTN4R, SERPINI1, FGD5, IFT38, CYP1A2, ERCC8, FOXA1, SLC16A10, VPREB1, PDE3A, ARF1, FLT4, GPD2, ICAM5, SESN1, NDUFS4, IFNL3, HKDC1, DARS2, CLTB, GPNMB, PRELID3A, PECAM1, CHMP4B, GBE1, PAF1, CLCN3, CARD19, SLX4, MYH8, PANX2, COXFA4, RUNX1T1, WNT3A, CDC34, TMEM240, OLFML2A, KLHL7, TMEM131, STK11, SPHK2, ITCH, SPSB4, CBFA2T2, SMIM31, BAIAP3, RCN2, EXOC4, PPIL2, ZNF200, MRPL20, CYTH2, SPSB3, RNF125, PCYT1A, NUP210, MADCAM1, ATF7IP, CKAP2L, B3GNT8, DEPDC1B, DKKL1, CLINT1, MRPL55, YTHDC1, ZGLP1, SARNP, BBOF1, ERO1B, RIPK3, DENND1A, MAPK11, ROCK1, HDAC11, TAS1R3, DDHD2, CERS5, FSTL3, FXR1, MARCHF1, GHSR, SAMD4B, TUBGCP6, COQ6, CETN1, SPEN, CDK14, FABP3, MNS1, MYL6, CTSO, ESYT1, GNAT3, PIERCE2, NOXO1, RASSF3, DAZAP1, PGBD2, LTB4R, ICAM1, LRFN1, PMS1, RNF41, SUPV3L1, ATP6V1D, ORMDL1, PIK3IP1, NR6A1, AFG2A, NEK9, FSTL1, CCDC97, NR4A3, RPF2, SMKR1, DHX37, SULT2B1, SLC5A4, TLK2, SHISA9, ANKFN1, SLC60A2, TTC6, CARNMT1, MAPK8IP3, ZFP36, CNNM2, ZBTB37, RNF126, CENPL, SUPT5H, PYM1, TMA16, PDE3B, CCDC171, C16orf90, BCKDHB, ST8SIA1, ZNF692, CYP4V2, LIMA1, CYP1A1, SLC20A1, TKTL2, ABCC9, CRAMP1, HDAC10, PSMA1, TMCC1, CEBPB, PDCD10, CDHR2, CEP57L1, DIAPH3, SMARCB1, SCAPER, KCNQ4, ENTPD5, RASA2, HS3ST6, DBP, ARL10, SEC61B, SLCO1C1, ORMDL2, NOG, HERC1, KRT75, ALDH1A2, TMEM196, PTPRD, EVI5L, TEX9, COL13A1, RNF38, MLLT10, BMP4, VCAN, NSD3, NBEA, HIRA, PLEK2, RPS6, POLG2, RAD54L2, RAP2B, SLC35F4, ZNF672, MISP, GNS, BARX1, EXOSC5, DLG1, NEK1, KLHL20, SNCB, GMFG, CEP95, RABGGTA, PLPP5, FUT2, KDM2B, TSSK3, GSC2, GRM2, NEK3, CIMAP1D, GPRIN1, ARMC2, IGFALS, EDC3, SLC5A1, RPL3L, MLLT3, BSDC1, VPS36, YWHAH, SNX4, YPEL1, CENPC, FAF2, B9D2, RBFOX3, FST, TRABD, OSBPL11, TLR3, CREBBP, PALS1, DENND4C, WEE1, SPRED1, RTP1, CD209, TDO2, MMP11, CMAS, DNAAF4, TMEM204, ZCCHC17, TAC1, IRF2BP2, KASH5, SUSD3, LMTK3, NAF1, ZCRB1, TEX264, MAP2K7, HDAC1, RAB3C, PIAS1, NUP42, MAPK1, TRAP1, ADCY9, EIF4ENIF1, NRF1, IFT140, INTS11, PLSCR5, MAGI2, NFYC, ARHGEF26, CADM2, CACNA1H, MDGA2, DACT3, DENND6B, ANAPC5, MRPL4, TGFBR1, RPS2, OSBPL8, SMARCC2, SELENOO, EIF2S1, KCNJ8, AQP3, ARID3B, KLF14, CSK, SSU72, SERINC2, HIGD2A, NUDT6, ARFGEF1, CD36, NHERF2, GPD1, LSM11, MBNL1, PALM, PASK, MIB2, SKIDA1, SAFB2, KCNJ14, VPS26A, ANKAR, HNRNPUL1, DNASE1, AACS, TBL3, LRRC58, DLGAP5, CALM3, NOP9, PUSL1, MACROH2A2, RNF44, WWTR1, UBE2R2, TMPRSS11F, VWA1, IPO11, MARCKSL1, CIDEB, RPS16, AURKAIP1, NDUFB10, AS3MT, MIDN, DGKA, SMARCD1, PPHLN1, TMED10, SWAP70
Column: Table_5.XLSX-Table_S5-Unnamed_5
Caption: three CDh (Supplementary Table 4). Genes located in the selective regions are shown in **Supplementary Table 5**  Genes located in the common selective regions of Henan indigenous pigs  Click here for additional data file

Genes (80): KCNH7, CRB2, ZBTB6, SCN7A, DAPL1, LMX1B, OLFML2A, OR1K1, KCNJ3, TANC1, GALNT3, MAPKAP1, HSPA5, CACNA1E, RALGPS1, SLC4A10, CCDC148, OR5C1, PLA2R1, PPP6C, FAP, GCA, NR6A1, CD302, MVB12B, TTC21B, XIRP2, ZBTB34, NR4A2, GALNT5, RABEPK, SCAI, NEK6, RABGAP1, RPL35, PBX3, PDCL, GCG, ACVR1, ZNF648, GALNT13, SCN2A, ZBTB43, DENND1A, NR5A1, GRB14, SCN3A, SCN1A, RBMS1, ARPC5L, DPP4, ANGPTL2, GOLGA1, SLC38A11, UPP2, IFIH1, GPD2, ACVR1C, ZBTB26, ITGB6, COBLL1, BAZ2B, STRBP, WDSUB1, CSRNP3, TBR1, LY75, ADGRD2, PSMD14, GAPVD1, PSMB7, SCN9A, MARCHF7, RC3H2, CYTIP, FIGN, PKP4, LHX2, ERMN, WDR38
Column: Table_3.XLSX-Table_S3-Unnamed_5
Caption: in these overlapped regions were retrieved from the Ensemble database and are shown in **Supplementary Table 3**  Genes located in the common regions of introgression from Duroc to Henan indigenous pigs  Click here for additional data file

Paper: PMC8249855
